Paper: PMC13815939
Gene lists read by software from the paper's tables and supplementary files (Rummagene). Names were converted to human gene symbols, whatever the organism studied; row order is not kept.

Column: v1.xml-TABLE_2-Alteration
Genes (5): BRCA2 CHEK2 ATR FANCA ATM

Column: CTM2-16-e70906-s001.docx-0-Gene
Genes (10): TP53 ATR CCNE1 CHEK2 BRCA2 ATM MET BRCA1 FANCA FGFR2
